Gene lists read by software from the paper's tables and supplementary files (Rummagene). Names were converted to human gene symbols, whatever the organism studied; row order is not kept.

Genes (14): ADCY5, CCND2, CDKAL1, CMIP, CPO, ESR1, GCKR, HKDC1, MAP3K15, MTNR1B, NEDD1, PCSK1, SLC30A8, TCF7L2
Column: metabolites-14-00508.nxml-Table_2-Candidate_Gene

Paper: PMC11434570
